Gene lists read by software from the paper's tables and supplementary files (Rummagene). Names were converted to human gene symbols, whatever the organism studied; row order is not kept.

Genes (24): ACTB, ACTN4, CAPZB, CD2AP, DSTN, FLNA, FLNB, GYS1, INF2, IQGAP1, LRPPRC, MYH10, MYH9, MYL6, NCKAP1, NDUFA11, NDUFS1, NUBPL, OXSM, PDLIM1, RPN1, SLC3A2, SLC7A11, TLN1
Column: Table_1.xlsx-Sheet1-Table_S1_The_list_of_disulfidptosis-related_genes
Caption: were extracted from the collated gene expression files, the specific genes are shown in **Table S1**  Click here for additional data file

Genes (23): ACTB, ACTN4, CAPZB, CD2AP, DSTN, FLNA, FLNB, GYS1, IQGAP1, LRPPRC, MYH10, MYH9, MYL6, NCKAP1, NDUFA11, NDUFS1, NUBPL, OXSM, PDLIM1, RPN1, SLC3A2, SLC7A11, TLN1
Column: Table_1.xlsx-Sheet2-Table_S2_Correlation_of_disulfidptosis-related_genes_with_OS_in_renal_cell_carcinoma_patients
Caption: were extracted from the collated gene expression files, the specific genes are shown in **Table S1**  Click here for additional data file

Genes (1562): AASDHPPT, ABCA1, ABCA5, ABCB7, ABCC4, ABHD10, ABHD6, ABI3, ABI3BP, ABLIM1, ACAA2, ACACB, ACADL, ACADM, ACADSB, ACBD4, ACBD5, ACOX2, ACP1, ACP2, ACSM3, ACTA2, ACTB, ACTG1, ACTN1, ACTR1A, ACTR6, ACVR1B, ADAM15, ADAM9, ADAMTS2, ADAMTSL3, ADCY5, ADCY9, ADD3, ADISSP, ADNP, ADRM1, AEBP2, AFF1, AFF4, AFG3L2, AFTPH, AGL, AGMAT, AGPAT5, AHCYL1, AHNAK, AIF1, AK2, AKAP1, AKAP10, AKAP11, AKAP9, AKT1S1, ALDH16A1, ALDH3A2, ALDH5A1, ALDH6A1, ALG3, AMOT, ANKIB1, ANKMY2, ANKRA2, ANKRD12, ANKRD17, ANKRD46, ANTXR1, ANXA2, ANXA5, ANXA9, AOC3, AP1B1, AP2M1, AP2S1, AP3B1, APBB1, APC, API5, APPBP2, APRT, AR, ARF1, ARF4, ARF5, ARFGAP1, ARFGEF1, ARFGEF2, ARHGAP1, ARHGAP12, ARHGAP24, ARHGAP5, ARHGDIA, ARHGDIB, ARHGEF10L, ARHGEF12, ARHGEF2, ARHGEF7, ARID4A, ARID5A, ARID5B, ARL1, ARL5A, ARL6, ARMCX3, ARNT, ARPC2, ARPC3, ARPC4, ARPC5, ARPC5L, ASB13, ASB8, ASCC2, ASH1L, ASH2L, ASPA, ASPN, ASXL2, ATAD1, ATAD3A, ATE1, ATF2, ATM, ATP11A, ATP11B, ATP11C, ATP13A1, ATP13A2, ATP6V1C1, ATP8A1, ATP8B2, ATRX, ATXN7L3, AUH, AUP1, B3GALNT1, B3GALT6, B3GAT3, B4GALT2, B4GALT7, BAK1, BANF1, BATF, BAX, BAZ2A, BBS10, BBS2, BCKDHB, BCL2, BCL3, BCL7B, BCLAF1, BDH2, BDP1, BFAR, BGN, BHMT, BHMT2, BICC1, BIRC2, BIRC6, BKGD, BLTP1, BLZF1, BMI1, BNIP3, BNIP3L, BOP1, BPNT1, BRD8, BRMS1, BRPF3, BSDC1, BTAF1, C11orf24, C11orf58, C11orf71, C1QA, C1QB, C1QC, C1orf115, C1orf122, C1orf162, C1orf198, C1orf54, C20orf96, C5orf15, C5orf24, CALCOCO1, CALCOCO2, CALR, CAMLG, CAND1, CANX, CAPN7, CAPNS1, CAPZB, CASC3, CASD1, CAST, CAT, CBR4, CBX4, CCDC12, CCDC25, CCDC28A, CCDC71, CCDC80, CCDC92, CCDC93, CCL28, CCL5, CCL8, CCM2, CCNB1IP1, CCNC, CCND2, CCNDBP1, CCNG1, CCNG2, CCNI, CCNT1, CCT3, CCT4, CD14, CD151, CD164, CD2, CD248, CD276, CD2AP, CD37, CD3D, CD3E, CD4, CD46, CD52, CD63, CD74, CDC14B, CDC23, CDC40, CDC42EP1, CDC42EP5, CDC73, CDCA2, CDCP1, CDK2AP1, CDK2AP2, CDK9, CDKL1, CDKN1B, CDON, CDR2, CDR2L, CEBPZ, CENPB, CEP57, CEP68, CES2, CFL1, CFLAR, CHD2, CHD9, CHDH, CHIC1, CHM, CHMP2A, CHMP4B, CHMP4C, CHPT1, CHST1, CHST9, CIRBP, CITED2, CKAP4, CLCN4, CLCN5, CLCN6, CLDN12, CLEC11A, CLIC1, CLIC3, CLINT1, CLK4, CLMN, CLPX, CLTB, CMTM3, CMTM7, CNN2, CNOT1, CNOT12, CNOT6L, CNOT7, CNOT8, CNP, COG3, COG6, COL3A1, COL4A3, COL4A4, COL6A2, COMMD10, COMMD4, COMMD5, COMT, COPB1, COPS2, COPS4, CORO1A, CORO1B, COTL1, COX11, COX15, COX17, CPEB4, CPNE1, CPNE3, CPNE8, CRB3, CREBBP, CREBL2, CRELD2, CRNKL1, CRY2, CRYL1, CRYZL1, CSF1, CSK, CSNK1G3, CSRP1, CST3, CST7, CSTB, CTBP1, CTDSP2, CTSW, CTSZ, CUL4A, CUL4B, CUL5, CWF19L2, CXCL16, CXCR3, CYB5A, CYBA, CYFIP2, CYP4V2, CYP7B1, DAB2, DAPK3, DAXX, DBN1, DCN, DCTN4, DCTN6, DCUN1D4, DDA1, DDAH2, DDHD2, DDO, DDX1, DDX17, DDX18, DDX42, DDX46, DDX50, DEF6, DENND1C, DENND4C, DGKZ, DGUOK, DHTKD1, DHX29, DHX40, DIAPH2, DIP2B, DIP2C, DIRAS2, DIXDC1, DLAT, DLD, DLGAP4, DMGDH, DMXL1, DNAH11, DNAJB14, DNAJC13, DNTTIP1, DOK2, DPP3, DPY19L2, DPY19L4, DPYSL3, DRAP1, DSCAML1, DUS1L, DUSP14, DUSP2, DYM, DYNC1I2, DYNC1LI2, DYNC2H1, DYNC2LI1, DYNLL1, E2F4, EBAG9, ECHDC1, ECHDC2, ECM1, EDA2R, EDN1, EEF1A1, EFHD2, EFNB1, EGFR, EHBP1, EHHADH, EIF1AX, EIF2A, EIF2S3, EIF4A2, EIF4B, EIF4EBP1, EIF4EBP2, EIF5A, ELAC2, ELF1, ELMOD2, ELN, ELOF1, ELOVL1, ELOVL7, EML4, EMP3, EMX2, ENOSF1, ENPEP, ENPP3, ENPP4, ENTPD5, EPB41L4A, EPC2, EPHX2, EPS15, EPS8, ERBB3, ERP29, ERRFI1, ESD, ESPN, ETFA, ETFDH, ETNK1, ETNK2, EVC, EXOC1, EXOC7, EXT1, EZH1, F8A1, FAM50A, FAM50B, FAM8A1, FARP1, FASTKD3, FBLIM1, FBLN5, FBXL17, FBXL3, FBXL4, FBXO21, FBXO3, FBXO34, FBXO38, FBXW11, FCER1G, FCHO2, FGD4, FGFR2, FHL2, FHL3, FIBP, FJX1, FKBP1A, FKBP8, FLNA, FMNL1, FMO2, FMO3, FMO4, FMR1, FNBP1L, FNDC1, FNDC3A, FOLR2, FPGS, FPGT, FRK, FRMD3, FSCN1, FTL, FTO, FXYD5, FZD4, FZD5, G6PC3, G6PD, GABPA, GAL3ST4, GALC, GAS2L3, GATM, GBA3, GCC2, GCLM, GCNT2, GEMIN5, GFM2, GHITM, GIPC1, GIPC2, GLCE, GLYAT, GMCL1, GMFG, GMIP, GNA12, GNA15, GNAI2, GNAS, GNB2, GNE, GNG12, GNL2, GOLGA4, GOLGA5, GOLGB1, GOLPH3L, GOPC, GORASP2, GPBP1, GPD2, GPR107, GPR137, GPR160, GPRASP2, GPS1, GPSM3, GRAMD1A, GRAMD1C, GRB2, GRK6, GRN, GRPEL2, GSTA4, GTF2A1, GYPC, GZMA, GZMM, HADHB, HAPLN3, HARS2, HBP1, HCFC1R1, HCK, HCLS1, HECTD1, HERC1, HERPUD2, HIBADH, HIBCH, HINT3, HIPK2, HIPK3, HLA-A, HLA-B, HLA-DMA, HLA-DPB1, HLA-DRB1, HLF, HM13, HMG20B, HMGCS1, HMOX2, HNMT, HOOK1, HOXD4, HP1BP3, HRAS, HS2ST1, HSPA1A, HSPA4L, HSPB1, HSPBP1, HUWE1, IARS2, IBTK, IER5, IFIT1, IFIT5, IFITM2, IFITM3, IFNAR1, IFNGR2, IFT70A, IFT88, IGBP1, IGF1R, IGFBP6, IGFBP7, IL18BP, IL2RG, IL32, IL4I1, IL6R, IL6ST, IMMP2L, IMPA1, IMPA2, IMPACT, IMPDH1, ING3, ING4, INHBA, INSIG2, IPO7, IPO8, IREB2, IRF1, IRF2, IRF2BP2, ITCH, ITFG1, ITGA11, ITGA3, ITGA5, ITGAV, ITGB2, ITPA, ITPR3, ITSN2, IVD, JMJD1C, JRKL, JUND, KBTBD11, KCNJ16, KCNJ3, KCTD17, KCTD5, KCTD9, KHDRBS1, KHK, KIAA1191, KIAA2013, KIDINS220, KIF12, KIF1B, KIF3A, KIF3B, KLC4, KLF11, KLF12, KLF13, KLF15, KLF6, KLF7, KLF9, KLHDC2, KLHL12, KLHL24, KLHL27, KPNA2, KRT10, KTN1, L2HGDH, LAGE3, LAMP2, LANCL1, LAPTM5, LARP1, LCK, LDAF1, LEPROTL1, LETMD1, LFNG, LGALS1, LGALS9, LGR4, LHPP, LIFR, LIMD2, LIMK1, LIN7A, LIN7C, LMAN1, LMBR1, LMBRD1, LMBRD2, LMCD1, LMNA, LMNB2, LMOD1, LMTK2, LNX2, LPIN2, LRBA, LRIG3, LRP6, LRPPRC, LRRC40, LRRC59, LRRK2, LSM10, LSM14A, LSM2, LSM7, LSP1, LST1, LTA4H, LTAP1, LTB, LTBP2, LTBP4, LUM, LY86, LY96, LYPLA2, LYPLAL1, LYSMD3, LZTS2, MAF, MAF1, MAGOH, MALT1, MAML2, MAN1A2, MAN2A1, MAN2B1, MANEA, MAOB, MAP1S, MAP3K2, MAP4K3, MAP7, MAPK1, MAPK9, MAPT, MARCKS, MARCKSL1, MARVELD1, MAST4, MAT2B, MAX, MBD1, MBD3, MBNL2, MBTD1, MCCC1, MCFD2, MCM3AP, MEA1, MEF2A, MERTK, METAP1, METAP2, METRNL, METTL9, MFN1, MGAM, MGAT1, MGAT4A, MGAT5, MGP, MIA2, MIB1, MICA, MKLN1, MKRN1, MLLT10, MMP11, MMP2, MMP24, MOCS2, MON2, MORC3, MPI, MRPL14, MRPL17, MRPL18, MRPL30, MRPL35, MRPL44, MRPL45, MRPL47, MRPL49, MRPS26, MRPS27, MRPS30, MRPS31, MRPS35, MSH3, MTA2, MTFR1, MTHFD1, MTIF2, MTM1, MTMR10, MTMR11, MTMR12, MTMR6, MTR, MTRR, MTSS1, MTX3, MXI1, MYBBP1A, MYD88, MYH9, MYL9, MYO9A, NAPG, NARS2, NBR1, NCKAP1, NCLN, NCOA1, NCOA2, NCOA3, NCOA4, NCOR1, NDFIP2, NDUFA5, NDUFS1, NDUFS4, NDUFS5, NEBL, NEDD9, NEK6, NET1, NEXN, NF1, NFAT5, NFE2L1, NFKB2, NFKBIB, NFKBIE, NFX1, NINJ1, NIPBL, NKG7, NKIRAS2, NMD3, NME3, NMT2, NOC4L, NPEPPS, NPM1, NPR3, NR3C1, NRBP1, NRIP1, NRSN2, NT5DC1, NUDC, NUDT1, NUDT12, NUDT21, NUMA1, NUMB, NUP133, NUP160, NUP54, NUTF2, NXT1, OCIAD1, OLFML1, OLFML2B, OLFML3, OPA1, OPTN, OSBP, OSBPL1A, OSBPL8, OSBPL9, OSTF1, OTUD1, OXR1, PA2G4, PAIP1, PAIP2, PALLD, PAN3, PANK1, PANK3, PAPOLA, PAQR5, PARD3, PARD6B, PARK7, PAX2, PCBD2, PCCA, PCGF5, PCM1, PCMTD1, PCMTD2, PCNP, PCYOX1, PDAP1, PDCD4, PDCL3, PDE8A, PDIA3, PDIA4, PDK1, PDK2, PDK3, PDK4, PDLIM3, PDLIM7, PDPR, PDSS2, PDZD2, PDZD8, PDZK1, PEA15, PECR, PEF1, PELP1, PER3, PEX1, PEX11A, PEX19, PEX3, PEX5, PFDN2, PFDN6, PFN1, PGD, PGLS, PGPEP1, PGRMC1, PGRMC2, PHC3, PHF10, PHF3, PHKA2, PHKB, PHLDA2, PHLDA3, PHYH, PIAS1, PIGT, PIK3C2A, PIK3CB, PILRA, PIM1, PIP5K1C, PJA2, PKD2, PKHD1, PKN2, PKP2, PLA2G12A, PLAU, PLAUR, PLCB1, PLD3, PLEKHA7, PLEKHF2, PLEKHO1, PLOD3, PLSCR4, PMM1, PMPCB, PNKP, PNMA2, PODN, POLI, POLK, POMP, POP5, POP7, POT1, POU3F3, PPARA, PPFIBP1, PPIB, PPIC, PPIG, PPM1A, PPM1G, PPM1M, PPP1CA, PPP1CB, PPP1R14A, PPP1R14B, PPP1R9B, PPP2R5B, PPP2R5D, PPP4C, PPWD1, PRCC, PRDM4, PRDX3, PRELP, PREPL, PRKAA1, PRKAA2, PRKAB1, PRKAB2, PRKACA, PRKD3, PRMT1, PRMT5, PRP4K, PRPF19, PRPF40A, PRPF8, PRPSAP2, PRRG4, PSIP1, PSMA4, PSMA5, PSMB1, PSMB10, PSMB2, PSMB3, PSMB6, PSMC3, PSMC4, PSMC5, PSMD13, PSMD2, PSME2, PTAR1, PTBP1, PTEN, PTGER3, PTGIS, PTMA, PTMS, PTPN13, PTPN3, PTPN6, PTPRK, PTPRM, PTPRS, PUM1, PUM2, PURA, PWP1, PXDN, PYCARD, PYCR2, QNG1, QSER1, RAB11B, RAB11FIP1, RAB11FIP2, RAB18, RAB21, RAB38, RAB3GAP1, RAB3GAP2, RAB4A, RABEP2, RABGGTB, RAC1, RAC2, RAD17, RALY, RAN, RANBP1, RANBP10, RANGAP1, RAP2B, RASA1, RASSF6, RASSF8, RAVER2, RB1, RB1CC1, RBBP4, RBBP9, RBL2, RBM18, RBM22, RBM38, RBM39, RBMX, RBX1, RCBTB1, RCBTB2, RCC2, RCHY1, RCOR3, RDX, REEP4, REEP5, RELB, RERE, RFC1, RGL1, RGN, RGS10, RGS19, RGS3, RHBDD2, RHBDF1, RHBDF2, RHOBTB1, RHOC, RHOG, RHOT1, RHPN2, RIC8A, RIF1, RIN2, RIN3, RINT1, RIOK3, RIT1, RLF, RMND5A, RNF10, RNF14, RNF141, RNF146, RNF152, RNF170, RNF20, RNF25, RNF38, RNF7, RNMT, RNPEP, RNPEPL1, RNPS1, ROCK1, ROCK2, RORA, RORC, RPIA, RPL22, RPN1, RPS6KA1, RPS6KA4, RPUSD4, RRAGD, RRAS, RRBP1, RRM2B, RRN3, RSBN1, RSL1D1, RUVBL2, S100A10, S100A11, S100A16, SALL1, SAMD1, SAP30L, SART1, SASH1, SBNO1, SCAMP1, SCAMP4, SCAND1, SCARF2, SCOC, SCP2, SCRN3, SDC3, SDF2L1, SDF4, SDHD, SEC24B, SEC24C, SEC61A1, SEC61B, SEC63, SECISBP2, SECTM1, SELPLG, SEMA7A, SENP6, SENP7, SERINC1, SERPINH1, SERTAD2, SERTAD3, SESN1, SF3B1, SF3B4, SFXN1, SFXN4, SGTA, SH2D2A, SH2D4A, SH3BGRL3, SH3BP2, SH3GL1, SH3YL1, SHARPIN, SHKBP1, SHMT1, SIAE, SIL1, SIPA1, SIRT1, SIRT6, SIT1, SLC10A3, SLC15A3, SLC16A12, SLC16A4, SLC16A9, SLC17A4, SLC1A5, SLC25A13, SLC25A24, SLC25A30, SLC25A36, SLC27A4, SLC28A1, SLC2A13, SLC30A5, SLC30A6, SLC30A9, SLC35A5, SLC35B4, SLC35C1, SLC35F5, SLC38A1, SLC41A1, SLC44A1, SLC44A3, SLC5A12, SLC61A1, SLC9A1, SLCO4C1, SLK, SLU7, SMAD4, SMAD5, SMAD9, SMARCAD1, SMARCC2, SMC3, SMC5, SMCR8, SMG1, SMG7, SNAI1, SNAPC2, SNAPC3, SNRPC, SNRPD3, SNRPF, SNRPG, SNX1, SNX13, SNX2, SNX5, SOCS7, SOD3, SON, SORBS2, SOS1, SP1, SPAG9, SPATA18, SPATA6, SPHK1, SPI1, SPIN1, SPIRE1, SRA1, SRD5A1, SRM, SRP72, SRP9, SRPRB, SRRM1, SRRM2, SSBP4, SSNA1, ST13, ST8SIA4, STAG1, STAG2, STAM2, STARD8, STAT6, STEAP2, STIP1, STK32B, STX12, STX17, STX7, STXBP3, SUCLA2, SUDS3, SURF4, SYNE2, SYNGR2, SYPL1, TACC1, TAF15, TAF9B, TAGLN, TAGLN2, TAL2, TAPBP, TAX1BP1, TBC1D10B, TBC1D15, TBC1D19, TBC1D23, TBC1D8, TBC1D8B, TBL1X, TBL1XR1, TCEA1, TCEA3, TCEAL3, TDRD7, TEAD1, TEAD3, TEAD4, TESK1, TFAM, TFEC, TFPT, TGDS, TGFB1, TGFB1I1, TGOLN2, THAP5, THBS2, THOC6, THRA, THUMPD1, TIAL1, TIMM23, TIMP1, TIMP2, TIPE2, TLN2, TLR3, TM7SF3, TMED4, TMED5, TMED7, TMED9, TMEM106A, TMEM106B, TMEM11, TMEM115, TMEM123, TMEM128, TMEM132A, TMEM135, TMEM140, TMEM160, TMEM38B, TMEM41B, TMEM59, TMSB10, TMSB4X, TMT1A, TMTC2, TMTC3, TMUB1, TNC, TNFRSF12A, TNFRSF1A, TNFRSF1B, TNFSF12, TNIP1, TNIP2, TNKS2, TNPO1, TNS1, TNS3, TOM1L1, TOMM20, TOMM40, TOR1AIP1, TOR3A, TP53, TP53I13, TPD52L2, TPM2, TPM4, TPP2, TPR, TRAF1, TRAF7, TRAK2, TRAP1, TRAPPC1, TREM2, TRIM23, TRIM25, TRIM33, TRIM4, TRIM44, TRIM47, TRIM55, TRIM56, TRIM6, TRIP11, TRIP4, TRPM7, TRPV2, TRUB1, TSPAN12, TSPO, TSSC4, TTC19, TTC21B, TTC28, TTC3, TUB, TUBB6, TUBG1, TXNIP, TYROBP, UBE2B, UBE2J2, UBE2L3, UBE2S, UBE4A, UBE4B, UBL7, UBR1, UBR2, UBTD1, UBTF, UCP2, UEVLD, UFM1, UGT2A3, UHMK1, UNC93B1, UPF2, USF2, USP12, USP25, USP30, USP33, USP34, USP48, USP53, UTP20, VAMP2, VAPB, VASP, VAV3, VCP, VDAC2, VIRMA, VMO1, VPS13A, VPS13C, VPS13D, VPS26A, VPS35, VPS36, VPS37D, VPS41, VPS4B, VPS54, WAC, WARS2, WAS, WASF2, WASL, WBP4, WDFY3, WDR1, WDR18, WDR35, WDR36, WDR72, WDSUB1, WWC2, XPA, XPC, XPO6, XPO7, XRN2, YBX1, YIF1B, YIPF5, YIPF6, YKT6, YME1L1, YPEL2, YTHDC1, YTHDC2, ZBTB16, ZBTB33, ZC3H3, ZC3H7A, ZC3HAV1L, ZCCHC14, ZDHHC12, ZDHHC17, ZDHHC6, ZDHHC9, ZFAND1, ZFP62, ZFP91, ZFR, ZFYVE9, ZHX2, ZHX3, ZKSCAN1, ZMYM4, ZMYND11, ZNF12, ZNF14, ZNF146, ZNF148, ZNF160, ZNF185, ZNF189, ZNF24, ZNF25, ZNF253, ZNF277, ZNF292, ZNF302, ZNF320, ZNF33A, ZNF33B, ZNF384, ZNF395, ZNF397, ZNF428, ZNF468, ZNF532, ZNF561, ZNF627, ZNF638, ZNF655, ZNF704, ZNF711, ZNF84, ZNHIT2, ZNRF3, ZRANB2, ZYG11B, ZYX, ZZZ3
Column: Table_1.xlsx-Sheet3-Table_S3_The_list_of_1566_DEGs
Caption: were extracted from the collated gene expression files, the specific genes are shown in **Table S1**  Click here for additional data file

Genes (5): AUP1, CRB3, ELF1, MSH3, RNF10
Column: Table_1.xlsx-Sheet7-Table_S7_Five_genes_identified_by_Cox_regression_analysis
Caption: were extracted from the collated gene expression files, the specific genes are shown in **Table S1**  Click here for additional data file

Paper: PMC10327482
